Gene lists read by software from the paper's tables and supplementary files (Rummagene). Names were converted to human gene symbols, whatever the organism studied; row order is not kept.

Genes (8): CCL7, CCL2, TNF, CSF3, CXCL3, MMP12, IL6, ICAM1
Column: MCO2-6-e70204-s001.docx-0-Gene_Symbol

Genes (42): KDM6B, H1-5, STARD9, RPL7, CLTC, MSN, RPS27A, KRT4, TBC1D31, FLNC, KRT28, RPL13A, ALB, CLIC4, LDHB, ADARB1, TLN1, SLC25A5, EFCAB6, COL12A1, ACTN4, PGK1, KPLCE, UBA52, S100A9, ARHGAP44, INA, ACTN3, RPS13, LMO7, MYH9, HNRNPR, ATAD5, RPL3, RASGRP2, NUCLEOLIN, KRT74, KRT3, DPYSL2, OFD1, VCL, TAGLN
Column: MCO2-6-e70204-s001.docx-1-Gene_Symbol

Genes (6): CCL2, CXCL2, IL6, CCL18, CXCL9, CCL23
Column: MCO2-6-e70204-s001.docx-4-Genes

Genes (6): EHF, NR3C1, RFX5, SPI1, FEV, ELF1
Column: MCO2-6-e70204-s001.docx-14-TF_name

Paper: PMC12141923
